Paper: PMC9082724
Source: Rummagene, which extracts columns of genes from supplementary tables. Genes are given as human symbols even where the study used another organism, and not in the table's order.

Column: bmjopen-2021-059075.nxml--Marker
Caption: subsets (particularly T-cell subsets CD8 + and CD28null) and other surface phenotypes of immunosenescence (**table 2**)  Markers of immunosenescence included in the flow cytometry analysesViability dyeCD3CD4CD8CD19CD56CD57CD45RACD25CD27CD127CD28CCR7CD16CD11cHLA DRCD14CD31CD38
Genes (12): B3GAT1, CCR7, CD14, CD19, CD27, CD28, CD38, CD4, CD8A, IL7R, NCAM1, PECAM1
